Paper: PMC10359604
Source: Rummagene, which extracts columns of genes from supplementary tables. Genes are given as human symbols even where the study used another organism, and not in the table's order.

Column: vbad093_supplementary_data.pdf-1-Host_Gene
Caption: **Supplementary data**  Click here for additional data file
Genes (8): KAT6B, DYM, ELF2, PHF21A, STAU2, CPSF6, RIMS2, RTN4
